Gene lists read by software from the paper's tables and supplementary files (Rummagene). Names were converted to human gene symbols, whatever the organism studied; row order is not kept.

Genes (90): KLF3 TEAD1 IRF1 ELK1 PRDM1 DUX4 MEF2B MEF2C E2F1 ETS2 IRF7 FOSL2 BATF3 RXRB CEBPG GRHL2 ELK4 BACH2 HSF2 SP4 HSF1 MAF FOXJ3 RORC RARG OSR2 SMAD3 ESR2 PBX2 NR1D1 ZIC1 MEIS1 KLF6 NR2C1 MEF2D E2F6 NR1I3 IRF8 ZFP28 ATF4 SPIB SPI1 ELF1 RORA ETS1 RXRG NFIC ELF5 ERG NR2E3 MAFK MEF2A ATF1 MAFF ELF2 SMAD4 MAFB IRF2 ETV5 PRDM6 IRF9 PATZ1 TBX21 ESR1 CREB1 NR4A1 RXRA ZFP42 ETV4 SOX5 GLI3 VEZF1 GABPA CDX1 JUN PDX1 FLI1 NFE2 SOX17 IRF3 ETV1 FOXQ1 LHX3 MAFG PTF1A ZIM3 JUNB BACH1 STAT2 TEAD4
Column: 41467_2024_55594_MOESM6_ESM.xls-Fig_2F-Target_ID

Genes (131): NR4A1 MEIS1 MEF2B RXRA THRB ZFP28 ETS1 MAF RXRB NR2F1 HOXB7 HOXA1 PDX1 VEZF1 SMARCA1 ZSCAN22 ZNF281 CEBPG FLI1 ELF1 NR2C1 ETS2 SP4 ZNF586 NFE2 NR2E3 SMAD3 MEF2C PATZ1 GABPA RORC ELF5 BATF3 ZNF549 POU1F1 ZNF324 JUN ZNF214 STAT2 PBX2 KLF3 ELF2 MEF2A ZFP42 BCL11A ATF4 E2F1 PRDM1 ZNF467 MAFG RORA MAFB TEAD1 RXRG ATF1 NFE2L2 SOX5 HSF2 ESR2 NR2F2 PRDM6 TBX21 ZNF136 GLI3 E2F6 GRHL2 THAP11 NFIC ZNF563 BACH2 HOXB4 NFATC1 ELK1 FOSL2 NKX2-1 ETV1 IRF9 CREB1 ZIM3 SOX17 ZNF436 NKX3-2 ZNF528 HOXB8 ZNF341 IRF3 ETV4 NFATC4 CDX1 ZNF134 NFATC3 ZIC1 LHX3 NKX3-1 HOXA9 NR1D1 SPIB MAFK BACH1 ETV5 PTF1A DUX4 ZNF384 IRF1 IRF2 FOXQ1 NR1I3 ZNF143 IRF7 HOXA10 ZNF816 ELK4 ESR1 NFATC2 ZNF680 SMAD4 RARG ZBTB33 HOXA13 JUNB ERG OSR2 ZBTB17 MEF2D FOXJ3 TEAD4 KLF6 SPI1 IRF8 HSF1 MAFF
Column: 41467_2024_55594_MOESM6_ESM.xls-Fig_2F-Transcription_factor

Genes (20): ESR1 ETS2 SMAD3 RXRA KLF6 ETS1 CREB1 NFIC ATF1 HSF1 JUN IRF1 ETV4 FLI1 SMAD4 SPI1 ATF4 E2F1 ERG NFE2L2
Column: 41467_2024_55594_MOESM6_ESM.xls-Fig_2G-Family_of_TFs

Genes (672): CAT ANGPT2 LAMA1 ERBB2 PCSK1 MGMT CREM CDC6 CASP7 ABCB11 RNF2 CCL3 FGF2 UBB SLC20A1 GLI1 NPY RPA2 F12 BMI1 GSS UCP2 IL6 SKIL APOC3 MELTF RP1 TAP2 LBP SIGMAR1 RBM38 TGFBR2 CXCR1 HIC1 CSTA MCM8 EZH2 RRM1 SMN1 ETV3 IRF2 PTTG1 KRT19 EGLN1 HSPA1A ID2 EMSY CYP1A1 IL3 HLA-G SMAD7 CGA NELL2 PIM1 LTC4S HSPA5 UGT2B15 SOX9 JUN RIGI RACGAP1 PEBP1 CRYGB CDAN1 PLAU GTF3C2 MUC5AC IRF3 SLC34A2 PSG3 NRF1 ABCB1 NR4A3 TXNIP CEBPB CTSL GNRH2 FCER1A ISYNA1 PCNA CD2AP CD68 HNF4A BDKRB1 MGAT5 SYN2 ABCA1 MAP1LC3B SNAI1 DDR2 FOXP1 NQO1 NDC80 IRF7 IL2RA SOD2 APP CEACAM1 ELN GP9 CHUK DDIT4 MAPK1 MTHFR FLI1 DUSP1 MMP10 PRL RET DDIT3 MYCN CSF2RA ASAH1 HMOX1 MEFV PTGS2 PPP1R13B PDE7A ANPEP CPT1B SLC39A1 CIITA ALOX12 HBB RASGEF1B SNAI2 TRIM22 PTHLH H4C13 MMP7 MSMB KDR TAPBP AURKB KRT16 MCM5 ZFHX3 CYP2J2 RB1 ICAM1 IL10 PLAC1 PSEN1 CCND3 CTSK BEX2 HSPA4 FHL5 PCK2 IL2 KCNN2 PTGES TNFSF11 SYK MICA PENK MAP3K5 CCND1 APOM PLD1 FOSL1 TDRD1 FLT1 IFNA13 SPP1 TBXA2R ETS2 MMP20 GSTA1 CLEC4G HCK GCLC IGFBP1 P2RY10 TAC3 TP53INP1 ATXN2 MPL DISC1 ELANE CD40 DROSHA EZR FGF21 HSD17B6 MNDA TRIB3 SPRR1B MEF2D MUC4 TRH MITF NF1 CYP19A1 FGF7 CASP1 BIRC5 PSG5 APOE CCNA2 PNRC2 HLA-DQB1 MS4A1 GUCA2B SPRR3 IL23A NFKB1 NEIL1 BCL2L1 RNASE2 NOX5 OPRM1 FHIT IL12B HLA-DOB DBF4 CTSD MAP3K1 DOK1 DACH1 NOS2 TNF IL5 CXCR5 NEFL CHEK1 IL2RG WWOX CHRNE CD163 RRM2 BAMBI USP7 CRH IFIT3 CTSB ERCC1 TLR3 TAF12 UGT2B7 DUSP6 FKBP4 CSF2 CSF3R PTPRO CDKN1B JUNB CHAT BAX ITGB3 CD6 FAS MAP1LC3A CA9 ZNF300 SERPINE1 DCN IL1B AVP BDNF DDX21 FTH1 TNFRSF10A ADAMTS1 RASGRP1 ESRRA TRB CCNE1 MDM2 FGFBP1 SKP2 DAPK2 CYP1B1 NR2F6 WT1 CD8A VWF LTBP4 FUT4 GTF3C1 SPRY2 MMP9 GLI2 CCN2 AQP3 EPB41L4B EYA3 NUPR1 ITGA2B ERAP2 RRM2B FOS SCARB2 WNT11 ADRA1A MT1G F3 PDHA1 CD4 PSMB10 TP53BP2 ITGB2 STAR BTRC IFNA1 CCL2 CXCL8 CD24 BATF3 CUX1 TIMP2 CYP2C19 CDKN2A PARG RUNX1T1 SOCS1 STIP1 MYBL2 XPC PDK4 BRCA1 STMN1 LDHA GSK3A CDK5R1 ILK AURKA DST PPP2R2B CDKN1A EIF2AK2 VEGFD EGR1 CDKN1C CSNK2B MACROD1 ITGA5 CRISP3 SERPINC1 HLA-A MATN1 CTSG IFNG PCSK6 ULK1 IGFBP3 DCT CYP17A1 SESN3 YWHAQ HTRA2 FABP7 POR ATG5 EDN1 GSK3B MAPK8 MMP14 GATA1 TBXAS1 PLK1 ESR1 TNFRSF11A RUNX2 GFAP MMP1 COL7A1 ACACA NOS3 TAP1 ASF1B SDHB ECE1 NR2F1 PTMA IL12A BBC3 CCND2 HSPA1B TNFRSF1B VEGFA MMP13 TNFSF14 CDK1 CR1 BLM EP300 VCAM1 RARB PELP1 BCL2L11 BTG2 COL18A1 TXN MGP IBSP TFF3 C4BPB SOX7 CFTR MYB CDCA7 BECN1 TGFB1 FCGR1A GP6 WAS MC2R PTGIR FASLG LCK HP BGLAP JAK2 ICAM2 ETS1 POLE2 THBD NMNAT2 TLR4 SERPINB9 CCNA1 CREBBP BTK ECT2 TMPRSS2 AGTR1 FSHR F13A1 FGF19 HNF1A IL5RA EPB41L3 HSPB1 ACTA1 E2F1 CYP11B2 RHOB BCL2 ATF3 DIRAS3 CXCL10 SIRT2 PDK1 UHRF1 VDR CYP1A2 MMP2 ASNS TNC CYP7A1 ANGPTL4 ITGAM ALAS1 FOXM1 SLC26A3 NSFL1C LYL1 TGFA TERT FES NTS SIRT1 RRP1B CHAC1 HDAC1 ATM HRK MYH10 FSTL3 PF4 CCNB1 CDK4 AR APAF1 TH PPARD BDKRB2 DHFR NKX3-1 PEG10 CHEK2 ODC1 SOX4 TFF1 IGF1R TOP2A CSNK2A1 SOD1 ITGB8 CCK PRG2 CGB5 VIP FOXA1 SMAD6 CDKN2B CTSV PIGR NOX4 GRPR GINS3 HEY1 CYP3A4 RHOC NDRG1 CTNNBIP1 HMGA1 MICB SLPI SP1 PHLDA1 FOXP3 FANCA CD82 CSF1 SERPINB5 IL2RB PTN PPM1D CERS2 TP73 UXT CCL5 THBS1 SCARB1 TRA GBA1 MCPH1 XRCC1 HPGD FST S100P NOLC1 FZD1 ZFP36 UGT1A4 NGF LRBA ALOX15 TGFB2 RELB ZEB1 GREB1 CTNNB1 CA2 ENG TFPI2 MTA3 NAMPT MME ZNF350 TNFSF10 CYP11B1 FOXA2 STAT3 BPI NR5A2 MCL1 KIR3DL1 CD22 PARP1 MMP3 FOXD1 IL18 PRTN3 E2F6 PIN1 ACP5 POLK PGR TFAP2A CDH1 VIM POLD2 SIVA1 IRS2 CYP11A1 SLC22A8 KRT12 IL1A SMUG1 CXCL12 GSTP1 BAG3 NAT1 IL24 BMP4 NPAT NRIP1 TLR9 DNMT1 MSR1 AMH SPI1 PPARA AHR LGALS3 PMAIP1 RARA MMP12 EGFR HSD11B2 NOL7 EPO ERCC5 CIP2A GJA1 MYC ATAD2 TLR10 ITGAX ABCC3 MUC2 DRAM1 CDH5 PLAUR KIF2C PLAT SOCS2 CXCR4 TNFRSF10B IL27 OGN BCL6 IFNB1 GABPA HOPX HMGB1 SQSTM1 PPARG CASP8 HGF COL1A2 FMN2 TP53 F7 RELA PPP2CA CRYGA LAPTM4B FBXO32 OXT OXTR RAD51 CYBB RARG CDK2 POLH REN MAT2A PSMB9 HSD17B2 FGFR1 COL1A1 CRHBP JCHAIN CRTC1 ATG7 TMEM158 ERG SLC19A1 NCF2 CTSS ABCG2 MXD1 MAP3K14 ETV4 TYMS NFKB2 CSH1 GUCY1B1
Column: 41467_2024_55594_MOESM6_ESM.xls-Fig_2G-TARGET_GENE

Genes (43): ATF4 CEBPE MITF SOX17 BACH1 PDX1 SIX2 PBX2 NFYC DBP RFX2 STAT2 ZNF18 ZNF76 ZFP82 HIC1 GFI1 ZNF146 ZFP28 TFE3 ZIC3 FOXI1 KLF12 E2F3 NFYA FOXA1 BACH2 NR1I3 HLF ZNF85 STAT6 TFDP1 BATF3 NFIA GFI1B AHR NFE2 CEBPG NFYB TFEB SNAI2 USF1 MYB
Column: 41467_2024_55594_MOESM6_ESM.xls-Fig_S2F-Target_ID

Genes (70): ZNF354A SOX17 NKX2-1 NR1I3 E2F3 HOXA1 RFX2 ZBTB33 HIC1 THAP11 NFIA USF1 FOXI1 KLF12 POU2F2 ZNF582 STAT2 ZNF76 ZNF85 ZNF382 ZNF502 DBP NFATC3 ZFP28 NFYC ZBTB48 ZNF394 ZIC3 ATF4 SMARCA5 CEBPE NFATC1 GFI1 BHLHE40 ZNF143 ZNF146 BATF3 SNAI2 ZNF18 NFE2 AR NFYB AHR POU3F1 PDX1 STAT5B SIX2 PGR NFATC2 POU2F1 MYB TFDP1 CEBPG BACH1 HLF ZNF322 ZNF257 POU5F1 NFE2L2 PBX2 FOXA1 ZNF260 BACH2 NFYA STAT6 GFI1B ZFP82 TFE3 MITF TFEB
Column: 41467_2024_55594_MOESM6_ESM.xls-Fig_S2F-TF

Genes (50): NFE2 E2F3 NR1I3 NKX2-1 STAT5B FOXI1 ZNF76 NFATC1 CEBPG NFYB PBX2 TFDP1 ZIC3 PGR ZNF143 NFE2L2 POU5F1 NFATC2 FOXA1 GFI1 POU2F1 MYB AR CEBPE POU2F2 NFYA HIC1 MITF STAT6 HOXA1 SOX17 POU3F1 ZNF382 ATF4 NFATC3 TFEB SNAI2 HLF PDX1 DBP BACH1 NFIA KLF12 GFI1B NFYC STAT2 BACH2 USF1 AHR RFX2
Column: 41467_2024_55594_MOESM6_ESM.xls-Fig_S2G-Family_of_TFs

Genes (492): DHFR MMP9 POU2F1 ALOX15 IL5 S100A6 LMO2 SERPINB5 TLR4 MMP2 ACP5 TBX18 DISC1 BGLAP FBP1 CYP7B1 GATA1 FGF4 MTHFR RFC3 CCND2 PF4 IGF1 BAX ABCA1 FCER1A EP300 ALDOB SERPINF1 HMGA2 KLK2 IER3 FDPS SOX3 GUCY1B1 HERC2 CD44 MYC CTSG PML TSC2 TFAP2A PLK1 SDHB NFKB1 MC1R PIP NRIP1 IRF7 RAG2 NR3C1 AGR2 LTF STIM1 BMP4 PPARGC1A CLEC4G IL15 GATA3 STAT1 NOS2 SOD2 STAT3 CCL26 E2F1 CDH2 MMP17 SESN1 ANPEP SIDT1 XBP1 PTGIR ESR1 MLANA NPHS2 LYL1 IL2 POU2AF1 CD3G ATAD2 POU5F1 KLK1 TGFB2 CDK20 GSS REST TCN2 KISS1R GNMT CNR1 CYP1B1 APOA5 LIPC TERT HPGD FOS DDIT4 MVP PLAU HBG1 BEST1 SOX2 KLF5 DDR2 NPPA BCL2L1 CYP19A1 NDC80 TYR KLK3 TBXA2R UGT2B7 MACC1 RELA CDC6 CEACAM5 VCP PRG2 RUNX1 TH SELP PEBP1 CA9 NQO1 EMX2 ASNS WAS EXT1 CDO1 HOXB4 TRPM1 BUB1B CXCL12 BIRC7 CD4 LGALS4 PMEL APOB FGF19 IL4 CTSD APC CCNB1 EGFR PC TP53 ASCL2 FMO3 SLC1A3 MMP1 SP1 UBE2D3 CYP2B6 SIGMAR1 SOD1 GFI1B APOA2 RPRM CDK6 GPNMB SLC22A2 NKX3-1 STAT5B KLF1 IFNG ISG20 DKK1 SDC4 GATA6 SOCS1 MID1 KCNMA1 PSCA MAP1LC3B COL1A2 ID2 PRKCB SOX18 CCNE1 CYP2C9 MAD2L1 VCAM1 NDRG1 ESR2 DDIT3 RLN1 IFNA1 HLA-DRA NF1 KRT7 IL1B CCL2 PNRC1 MAP3K5 IL10 CAV1 COL1A1 HOXB7 AR AGT APEX1 RET LCK CXCR4 CCL17 CIITA ATG5 GCK TGFB1 YWHAQ WNT7B FN1 SCARB1 P4HA1 TFF1 SNAPC1 ABCB1 NRAS LRP8 STK11 IFI16 DHRS2 MZF1 PRL SFTPB SFTPD ADRA2B VDR SLC16A1 GSTM1 THY1 LPIN1 SERBP1 CRIPTO IL2RA APOE ARG1 SCN9A IL13 IFIT3 SIRT2 FKBP4 VLDLR UGT2B15 SNAI2 CTSB F7 EOMES MCL1 TBX21 IL1R1 FAS CEBPB CYP2A6 CEBPA CXADR MITF CTNNB1 MYBL2 TSC1 SERPINC1 TRPS1 CD40 DUSP1 WT1 CRH SLC19A1 ACTA1 FXR2 SPIB UGT1A1 HNF4A CCND1 CYP1A2 UCN DCT DLX5 ACKR1 MYB XIAP SRD5A3 EPAS1 LPAR2 TBP CYSLTR1 UGT2B17 GCLC FOXP3 NAT1 GREB1 SF1 TPH1 L1TD1 PKLR IL7 PDCD4 BSG SFTPA1 ALOX12 SP3 GSTA1 TFE3 LCT PCK2 WEE1 PMEPA1 TRA CYP27B1 TBXT SEMA6A SLC26A4 CTSK RHOA CEACAM1 CDK1 ERBB2 AURKA IRF1 NKX2-1 BCL2 HPGDS CDX2 ID4 FOXA2 JAG1 HBB TXNRD1 BTG2 TRIB3 SPI1 LMO3 OCA2 TCF7L2 HLTF ABCG2 RLN2 KIT CDKN1A CBS CDK2 MT2A MAT2A TALDO1 CFTR HRK ITGA6 GADD45A H2BC21 ELANE DDC CCNA1 SIRT1 BDKRB1 FGF21 KLK4 TJP1 TOP3A BCL2A1 RPTOR PTEN S100P NFAT5 EGLN3 CD2 HSPA1A MET ESCO2 HSPA5 GATA5 BTG1 IKBKE PTPN6 MDM2 IL5RA ETV1 TYRP1 CAPN6 CSF3R MAPK8 ZFP42 SERPINE1 ORMDL3 TGFA SCARB2 DBP CISH HIF1A B2M FMR1 FOXA1 CHAC1 ACKR3 SIM2 INS VIM PTPN1 IGFBP1 PLD1 CCNG2 ATP1B1 USP26 ID1 ENPP2 TNFRSF10B NUPR1 ARNT KRT16 HBE1 CYP2E1 VWF BCL6 IL6 BRCA1 HSD3B2 GCG CEL MUC1 JUN VEGFA TK1 RCAN1 CSNK1A1 CYP3A4 UGT1A6 ITGA2B MEIS1 ICAM1 LEFTY1 CYP7A1 SPP1 HMMR ERBB3 TYMS AKT1 KISS1 IGFBP3 FOLH1 AKR1C3 MEF2C AHRR ELK4 PTGDS CCNA2 RRM2B PCNA CDH11 FGF1 ASPH EPHA2 CRISP1 TMPRSS2 OGG1 IRF4 NANOG OPRM1 NMU ALDH1A3 SELE CDH1 MFSD2A CRISP3 HRH1 PCYT1A CLK3 CCL11 HLX IRS2 GCM1 EGR3 CXCL8 IGF1R GTF2F1 PTGS2 RRM1 GNRH1 ARG2 CYP1A1 ST6GAL1 ATF3 FOSB HLA-DOB FCER2 MED1 TWIST1 CUX1 PIGR CD34 MYH9 BRCA2 CAT CDKN1B HMOX1
Column: 41467_2024_55594_MOESM6_ESM.xls-Fig_S2G-TARGET_GENE

Paper: PMC11695815
